Source: Rummagene, which extracts columns of genes from supplementary tables. Genes are given as human symbols even where the study used another organism, and not in the table's order.

Genes (15): SPG11, C9orf72, UBQLN2, SOD1, PFN1, NEFH, MAPT, VCP, ATXN2, PNPLA6, FIG4, OPTN, ANXA11, FUS, NEK1
Column: NIHMS2069122-supplement-3.xlsx-TableS1A-Unnamed_13

Genes (14): NEK1, SOD1, FUS, ANXA11, UBQLN2, PFN1, PNPLA6, FIG4, SPG11, MAPT, ATXN2, VCP, OPTN, NEFH
Column: NIHMS2069122-supplement-3.xlsx-TableS1C-Unnamed_14

Genes (9): NEFH, VCP, UBQLN2, PNPLA6, FIG4, OPTN, PFN1, FUS, SOD1
Column: NIHMS2069122-supplement-3.xlsx-TableS1F-Unnamed_13; NIHMS2069122-supplement-3.xlsx-TableS1H-Unnamed_14

Genes (10): FIG4, VCP, ATXN2, FUS, UBQLN2, SOD1, PNPLA6, NEFH, PFN1, OPTN
Column: NIHMS2069122-supplement-3.xlsx-Table_S1J-Unnamed_14

Genes (179): DAGLA, LRRC4C, SLC6A11, ADGRL1, PTPRT, CACNA1B, P2RX6, TBC1D24, GRID1, GIT1, CPEB4, SNAP47, SLC12A5, LRFN3, KCNK9, ARHGAP22, SEZ6, DBN1, ANO2, CPT1C, STX4, BAIAP2, CACNA1H, MARK2, GRIN1, TBC1D2, ADRA2C, CACNG7, TSC2, SEMA4B, AGRN, CHRNE, PLEKHG5, SYT1, GRIN3B, MTOR, SEMA3F, SRCIN1, PTPRD, PLAT, EPS15L1, KCNC3, NLGN3, CHRNA10, GPER1, LRRC4B, ADORA1, DOC2B, GRM7, RIMS1, PTPRS, DBNL, RPL22, SHISA6, PTPN23, RNF216, ABHD17A, LPAR2, VAC14, IQSEC2, HTT, DLG5, PICK1, MPP2, PCDH17, DLGAP4, CTBP1, KLHL17, TAMALIN, ITGA3, ARHGEF2, VWC2L, SGTA, SLC6A6, SHANK3, CHRNA4, APBA2, SH3GL1, LAMA5, SHISA9, IGF1R, SLC6A8, KCNQ2, CACNA1C, PHB2, DNAJC5, DRD4, TRIO, APH1A, AGAP3, AKT1, LRFN4, DNM2, ADGRB1, HIP1R, SLC30A3, NRXN2, TSPOAP1, DGKE, SYT5, NECTIN1, CTTN, ANO1, CRTC1, NTRK2, CYTH2, GRIN2D, NLGN2, PDE2A, DLGAP3, ITPR3, TAOK2, ARHGAP39, SLC1A6, UCN, IQSEC1, GHRL, VPS18, IQSEC3, ARC, CTTNBP2, LRFN5, PTPRF, ATG9A, CNTNAP4, GLRA1, SHISA7, KCNC4, ABL1, DRD2, CLPTM1, LRFN1, GRIPAP1, P2RX2, SCRIB, CANX, CYTH1, SLC1A7, DGKQ, ARHGEF15, TRIM3, PRR7, IGSF9B, ADORA2A, RAB11B, DGKZ, SHANK1, AP3D1, GIPC1, EPHB2, SCAMP1, PIP5K1C, P2RY4, LHFPL4, DAG1, RAB11FIP3, EPN1, GRIK4, CACNG4, NRXN1, CACNA1A, FZD9, RGS12, LRRTM4, GRIK5, SRC, SYNGAP1, EEF2, BEGAIN, GABRG1, GRIP2, DVL1, GPC2, ADRA2A, KIF1A, SH3GLB2, NTNG2, BCR, NUMBL
Column: NIHMS2069122-supplement-5.xlsx-TableS3B-Shared_DE_genes_between_Catanese_et_al_2022_and_this_study

Genes (914): YWHAH, GSE1, ENY2, MAP4, FRAT2, U2AF1, CAMK2N1, WASF1, MKRN1, MPP2, MAPK1IP1L, CXCR4, NOVA1, TMEM158, SH3GL3, ZNF248, TAOK3, LIMCH1, COX5B, CAPZB, PKIB, G3BP1, EVL, HNRNPA2B1, IDI1, YARS1, SLIT2, ILF2, MARCHF3, POLR2J, SNRPD2, AASS, RBP1, PCDH11X, PRKAR2B, MDK, FOXK1, RPS28, ATP5ME, SURF1, RBBP7, ATP5F1A, CDH6, SUMO2, CDKN2D, NGFR, LDHB, EFNB2, ROMO1, CSDE1, GTF2I, MGAT5, SLC25A33, NDUFB1, CAPNS1, FBH1, ELAVL2, KCND2, MAPK8IP2, BBS9, SAP30, CUX2, BRK1, TTC3, CHCHD2, FIGNL2, TALDO1, CBFB, GNAS, RANBP1, CEBPZOS, PTPRF, SLC35F4, STRBP, CXXC5, CPNE3, ZFHX3, IFITM2, SLC37A3, ACTB, RARRES2, VCAN, ZNF738, SPTAN1, IGLON5, TOM1L2, KMT2B, EPC2, TUBB2B, MMP2, NHLH2, CNIH2, HSPA8, MIMS2, SLC5A3, EGFR, USP9X, ZMIZ1, C12orf75, HMGCS1, FRMD4B, FN1, SPECC1L, SLC25A39, TES, PHC2, TMSB4X, TNRC6B, TMA7, ACLY, ODC1, DDAH2, DNAJB6, LBX1, MARCKSL1, SGIP1, SNCG, COX8A, MAP6, SYNDIG1, RPL5, EFR3B, RPL8, CLDN5, GAPDH, SLC25A3, G3BP2, ERGIC3, LIN28A, FASN, DYNLL1, MT-ND1, LDB3, ADAP1, JUND, LAGE3, EIF3L, DHRS3, PSAP, EIF4G3, TMEM123, BEND5, MXI1, BEX2, SVBP, HOXB5, GTF2H2, PIK3R3, ZNF516, RPL12, ARF3, STK24, ZFAND6, NREP, MKRN3, TMEM14A, CETN2, TMEFF2, ARG2, DST, PRSS23, RPL6, SLC18A3, DND1, SPOCK3, RUNX1T1, RBFOX1, ZFAT, DPYSL2, LONRF2, ASCL1, HOXA4, POLR2L, PMEPA1, ABTB1, AP1S2, IFTAP, LMO4, ZNF358, PPP2R2B, RAB3A, CLSTN2, RNF170, RHOU, TMEM176A, SEMA6D, CEMIP2, PHPT1, MTMR4, IRX3, STAU2, GRIK3, ZDBF2, METTL9, GTF3A, KLHL35, ATP6V0B, SEPTIN6, TMSB15A, ATP1B3, SNX19, CCDC127, EIF5A, KLHL4, CADPS, MT-ND4L, NUAK1, FZD2, NFIB, XPR1, TAGLN3, BTF3, HMGCR, CELF2, PTN, PLXNA4, RPL37A, PTPRN2, ZNF385D, VPS28, FXYD7, MT-CO2, DDX3Y, PTMS, SH3GL2, MORF4L2, RTL8C, SAT1, NDUFA11, UQCRH, SELENOS, HMGN1, TSPAN2, SLC6A2, STARD7, MSMO1, ID3, RBFOX3, TOP2B, PTTG1IP, EPHB1, LEMD1, MT-ATP6, CDH2, NME1, HUNK, TMEM98, SRM, ANGPT1, CPE, SLC29A4, CAMK2N2, RABGAP1, SIGMAR1, RPS4Y1, FABP6, RPS4X, TMSB10, AP2S1, CHD1L, FRY, KALRN, ELOB, LOC728392, DICER1, ZNF581, IRX2, NAA38, HOXA5, CHTF8, DHPS, TIMM17B, ADH5, NLGN4Y, GNG5, CNKSR2, CASZ1, RPL28, DSC2, SUGT1, DEAF1, RPLP2, BNC2, COX7C, GNL3, DDX5, ABAT, BHLHE40, TRAF4, NEFM, CYP26B1, C21orf91, CTNNA1, AMD1, TUBA1B, DNMT3B, IGFBP5, TTYH3, FIBP, SPINK5, CUEDC2, HES6, TTI1, MICAL3, PANK3, H3-3A, NOPCHAP1, METRN, LRRC61, AFDN, ZNF286A, SH3PXD2A, BCL11A, PHOX2B, ARF5, CDKN1C, CD24, MTUS1, MT-CO3, GRAMD1A, FIBCD1, UQCR11, PLCXD3, TIMM13, HSPA1A, DCXR, ENOX2, PRDX4, COX7B, RND3, SSNA1, H1-0, WFIKKN1, NTRK3, EEF1A2, HOXB3, ST18, RNF10, MYL12A, TRMT112, SPP1, NOL4L, RRAGC, CDK5R1, COL1A1, LSS, SNN, MED4, SYT4, PMPCA, BSG, MIF, DOK5, SLC7A1, SDK2, SPARC, MINDY3, ONECUT3, UTP4, DLL3, PPP1CB, RPL29, PEG3, POU2F2, PPDPF, NEFL, RPS24, CBX3, ZNF37A, C14orf132, MIDN, SRGAP1, USF1, BEX1, POLR2F, ONECUT1, MAF, RALYL, DRGX, TMX2, IRX5, SSTR2, GAP43, MYL9, MAPK6, CHRNA3, ACTL6A, ID2, C1QTNF4, TCF25, ZFPM1, FDFT1, CACNG8, NAP1L3, SFPQ, DNAJC22, DIP2B, SGCB, RPL13A, B4GALT5, THSD7A, MT-CYB, SV2C, SOX3, PSMB3, WASF3, SH3BGRL, HOXC8, SCD5, CPSF3, ERO1A, STMN1, NETO1, ELOVL5, ATP5MC1, PIAS1, C5orf24, FGFBP3, HNRNPM, ROBO3, NPM1, TMEM97, SSR4, ATP6V0E2, PTPN5, PRPSAP2, LARGE1, D2HGDH, NUDT3, GRIN2B, CDC42EP2, DLK1, TBCB, RGMA, AKAP9, ZNF827, PTMA, ALDOA, SALL3, ACTN4, TAGLN2, OLFM2, ENC1, NACA2, ADGRL1, RCOR2, GUCY1A2, MAPK10, HACD1, TNPO3, SATB1, MLLT11, CAMKK2, RPRM, ENHO, ACOT7, SALL1, MEIS2, SEMA3C, EIF1AY, PRDM8, SLC1A2, NCOR1, KIDINS220, OAT, SNRNP70, REC8, ADGRL3, NEGR1, C1orf21, EPHA4, RPS27L, NAIP, CRABP1, PGRMC1, POLE4, RNF5, CNR1, TCF3, CCZ1B, GABRG3, ARL4D, YBX1, TNIK, TSPAN3, PCBP2, NELL2, LSAMP, NDUFB2, SLC8A1, COL3A1, RPS10, MT-ND4, ST8SIA4, FSCN1, ZNF462, CALCOCO2, TRIM28, BASP1, ZYX, RUNDC3A, RPLP1, PBX3, RAB34, COPS6, UNC13B, NPDC1, SF1, BMP7, RAB4A, MAP2, C2orf80, PPFIA2, PPIB, ATP1B1, NEUROG1, NDUFB11, SCN2A, MT-ND2, TIMM10, NDUFS5, STMN2, BDH2, HOXB6, TSPYL1, PCSK1N, UBA1, MYCBP2, CTTN, HOXC4, DBI, MLLT3, KIFBP, LDLRAD3, TSHZ2, PAFAH1B3, RTN1, SPON1, RPL14, VXN, SMS, ALCAM, CACNA2D1, TSC22D3, CCN1, ASNS, SHB, IRX1, FGD6, DHRS4, RPS2, LRATD1, GDI1, PLPPR2, SRGAP2B, PCBP4, IREB2, ATP5F1B, CTXN1, POLR2J3, CBX5, PDK1, VGF, INSIG1, KCNIP4, SUMO1, CNTNAP5, KHDRBS3, LMO3, CCT2, RPS18, PHOX2A, RPS19, FAU, STT3B, GPC6, CRIP2, MYC, DCC, ANOS1, MEST, CDH7, PRDX2, EIF4G2, CITED2, HOXD8, ADGRG1, STARD3NL, RNF130, RRP36, NOMO1, AP2M1, LHFPL6, FOXP1, NDUFAF5, DYNLL2, ATP6V1A, NIPA2, SEPTIN9, PAIP2B, CA11, RARA, KCNMA1, FDPS, NARS1, UCHL1, MRPL20, PAK3, SERF2, HS6ST2, MT-CO1, NRP2, LRRC4C, MAFB, SNCA, ZFHX4, ZDHHC16, MAP4K4, MVK, IGFBP2, ADCYAP1, NEUROD4, KLHL13, HNRNPK, C19orf81, DACH1, INPP4B, SOX4, DNAJA1, RUNDC3B, SYT17, CLASP1, PABPC1, LITAF, CLIC1, ATP5MGL, SAMD11, RHOBTB3, SKAP1, CHD3, PRRC1, RXYLT1, BEX3, AMMECR1L, PUF60, ATP6V1G1, ANAPC7, PLSCR1, CMTR2, ACKR3, RFC4, FNDC5, BANF1, BBLN, ALYREF, VOPP1, ID1, SELENON, LYPD1, SCUBE3, ATP6V1E1, CNN2, MMAB, CRMP1, DBN1, SASH1, CFL1, CALM2, RPS11, MT-ND3, IGF2, RPL19, DPF1, SUCLG1, SCD, ELAVL3, PDZRN3, CNN3, RSU1, PBX1, NFIA, MAPRE2, UFC1, TAGLN, TUBA1A, EPB41, NR2F1, NELL1, NOAZFP, COTL1, RPL3, ACVR2A, MVD, SMARCD3, ACTG1, NXN, RCHY1, MED17, PCSK2, MMD, CST3, ATOX1, CYCS, RPS27, UBAP1, RPS29, CHL1, PLK2, MICAL1, EFNA5, POU3F3, RCOR1, UBE2E3, IGFBP3, USP11, DNAJC15, UBB, PCDH7, PTPRD, FLYWCH2, PLCB1, FADS2, CDK16, RPS3, TM2D3, TSPAN7, RAI14, NR2F6, NCALD, FBLN1, TRAPPC2L, CBFA2T2, DUSP4, CADM3, JAM3, TENM3, MRPL52, SLC22A17, HNRNPAB, SERPINI1, RPS16, GRIK1, PFN2, POU3F1, PSMG2, ACAT2, CFAP410, TMOD2, ZIC1, TPI1, FOXO1, GPR176, CPLX1, HS3ST3B1, TRIM36, TUBB3, PDLIM7, GABBR1, CELF4, ASRGL1, GLRA2, GRIPAP1, TMEM178A, TAF9, ZNF766, NDUFAF8, COX20, BLMH, NPIPA5, NHLH1, SLIT3, PRELID2, ATP8A1, CAMK1D, CPNE7, DKK3, AUTS2, HOXA3, GDAP1L1, GSK3B, SCG5, CASK, CHCHD7, STX3, DHCR24, COPS9, PKIG, GABARAP, H2AZ1, TUBB, CRABP2, DACH2, TPBG, VIM, S100A11, KCNIP1, DARS1, PRPH, BEX4, KCNJ12, DCX, DDX47, TLE4, SQLE, PFN1, PPP2R3A, KHSRP, HS3ST1, MORF4L1, LRRC26, ZNF428, KRT18, TBX3, HOXB8, IGFBPL1, RPS26, DNLZ, PRKX, ACACA, ASS1, ATP5F1E, RPS5, CENPX, DPYSL3, P3H4, INSM1, GABBR2, NDUFA13, SH3BGRL3, ATP6V1B2, CCDC85B, UBA52, KCTD16, FXYD6, EPHA7, MICOS10, CHMP2A, LRP1B, CARS2, ID4, GRIP2, CKB, SFRP2, EDEM3, EGLN3, SRP14, AP1AR, SHD, OCIAD2, NDUFS6, SMPD3, VARS2, GPX3, SVIP, EFTUD2, VASH2, ANKRD36, TMSB15B, NR6A1, WDR47, ATRAID, PHGDH, CHLSN, ZSWIM6, DNER, ITGB1BP1, PPP1R14B, WWC3, USP9Y, IARS1, FAM20C, CDH11, TMEM132E, LSM7, SLC25A6, MYL6, KLHDC8A, RGS16, PGM2L1, REXO1, H1-10, MAP1B, SLC5A6, SLCO3A1, PCDH9, LSM3, ARFGAP3, SPCS1, H2BC21, HOXB9, NKX2-2, PTBP1, MEF2C, SELENOW, RPA2, EDIL3, BUD31, PCDH17, FGF12, EIF1, ATP5F1D, LY6E, ARL4C, NHERF2, ZNF300, PPP2R1A, IGSF21, TSR3, PLPPR3, SCN3A, PRTG, TAF13, RASGEF1B, HNRNPDL
Column: NIHMS2069122-supplement-5.xlsx-TableS3C-Shared_DE_genes_between_Ho_et_al_2021_and_this_study

Genes (877): CLU, RPS3A, RAB31, SLFN5, TUBE1, NEUROD4, SOX11, MYO5A, GRB10, KIDINS220, ERVK3-1, MAN2A2, DLGAP2, XBP1, TSPYL2, PNP, RPS15, RBM3, SVIL, LOXL1, ROBO2, ANXA2, SLC17A6, SIGMAR1, IGFBP2, PRRT2, BNIP3, SLAIN2, TMEM176A, HERPUD1, FIRRM, PCK2, BACH2, CDC5L, RABEP1, CCDC12, NBEA, RNF157, AKAP9, IGF2BP2, RPL28, GSTT1, SACS, HOXB1, NSG2, TXNIP, CCZ1B, CIAPIN1, SPATC1L, CMTR1, KDM4B, MNAT1, C1QL4, HOXA4, PISD, TACC2, SKAP2, RPL38, TBC1D5, PLXNA2, IFT25, GABARAP, ING3, ZNF638, KMT5C, VAT1, MAGI3, RPL37A, KATNB1, WDR45B, KLHL24, MAPK12, LDHA, CKAP4, SLC16A9, EIF5A, PMEPA1, BASP1, RUSC1, GPC1, PMFBP1, NELFE, KPNA3, CCSER2, BTG1, NR2F2, ALDH7A1, CPNE3, C1QTNF4, PELI2, CREBRF, PRDX1, TSSC4, RPS21, DNAJC12, APBB3, NFIA, MDK, AGFG1, YBX1, MTF2, DCTN2, MLXIP, DYRK2, SPOCK2, BAZ1B, DDX3Y, HLA-B, C5orf24, LHX1, SGSM2, USP47, NKAIN4, TMEM42, KCND2, PHGDH, CASZ1, SRCIN1, CASP8AP2, FAM221A, HSP90AA1, NSD3, MTHFD2, CEMIP2, SAP30L, HTR3A, CCDC88A, SCRT1, SRGAP2B, RAB33A, CCP110, DGKH, TNRC6B, ARMCX2, ROCK2, EIF4G3, SYNE2, RFC1, PHF3, ATP1B1, PRRC2C, ATF4, PEG3, PNISR, ASIC4, KALRN, SPP1, PLEKHA5, MMAB, ADA2, STMN4, COXFA4, MYCBP2, FAM193B, YPEL5, TPR, NOAZFP, SMC3, SRRM4, TMEM132E, BNIP3L, NIPBL, PLSCR1, DGAT1, WDR48, MIB2, RPL32, ULK3, NHLRC3, TUBGCP6, RND3, HSP90AB1, LRP6, YIPF1, CRABP2, MARCKS, ZNF605, DLK1, RPS29, PROX1, TJP1, BCAT1, BCAS4, ASAH1, BBX, MAN1A2, LYPD1, BEX2, EEF1A1, ARMCX1, GOLGA2, PXMP2, SPINT2, IFRD1, ZNF518A, MPLKIP, DUSP8, KLF10, ARK2C, AP5S1, ANKRD40, ZNF248, PNN, ARHGEF4, PAXX, ZBED11, NDUFB8, SYT1, SRSF11, SKIL, WARS1, NKX6-1, GAP43, HNRNPA1, USP3, MVB12B, CD63, RACK1, RAB13, BIRC6, KIF5B, NRXN1, CD151, ASS1, ATP1A3, RBP1, UNC119, ITPRID2, CBFB, SPRED3, RPL17, GHITM, SERP2, CDK16, DIRAS2, RNF208, SMURF2, RPS14, NHLH2, THNSL2, VEGFA, LASP1, GSTP1, KLHL35, MLLT3, CREG2, NOVA1, ANKRD50, ANK3, FXYD5, ATXN2L, ALCAM, RPL8, UBXN1, BTG3, RTN4, CRYZL1, HSF1, FTL, PMEL, KLHDC10, CBX5, NDRG4, CSNK1A1, UCK1, RPH3AL, ZFHX3, DOP1B, GABRB3, ZNF292, GTPBP8, KHDRBS3, GNAS, CXCR4, ZC3H13, CLASP2, SLC36A4, PAPPA, RPL36, KAT6B, ASGR1, PUS7L, SHD, TYK2, SLBP, RB1CC1, PTPMT1, SYT4, MIF, DDIT3, POU3F3, SUDS3, SINHCAF, TPD52, PSMB3, DDAH2, AGRN, CPSF1, RBAK, MTCL3, CELF4, VPS18, SULF2, NR2F1, MAP3K13, IRX3, NOMO1, MRPL44, SH3BGRL, TATDN2, LRRN3, GUCY1A2, EVI5, RAMP1, SNTB2, DGCR6, SHMT2, RPS27A, ARL2, PMPCA, BCL11A, LDHB, DDX46, NXPH4, RAP1GAP, ZNF304, UBALD2, GNG5, ST13, CCDC107, KIF3A, POU3F2, FGD4, VBP1, PTPN1, PCLO, MARCHF7, PTPRD, RNASEH2C, ANKRD11, RPL13, RPS17, ITGA6, RAB11FIP3, UBE2O, ARHGEF2, EIF3A, STMN1, ALG3, GNA11, SMARCC2, NAP1L1, YWHAB, JUN, PCBP4, TRIT1, HLA-A, YIF1B, COX11, MEIS2, SMG5, MECOM, PHACTR3, OSBPL8, CNTFR, TBL3, MYEF2, RABGAP1L, CERCAM, USP34, NDUFA13, SLC44A5, NRIP1, ZNF281, RNF187, PCDH9, POGK, TRIM2, THUMPD2, ACYP2, MAPK8IP3, PSMA4, PRR14, ETNK2, MAFB, FEZ2, SDHAF1, ARHGAP5, HOXC5, RPS6, DHRS4L2, HK1, TMEM176B, EEA1, CHRNA5, KMT2A, MBOAT2, UBB, FOXRED1, STON2, THRAP3, PGLS, RPS7, DFFA, ITPA, RPLP0, ATP1A1, SLC35F6, CDC42SE1, PGM2L1, CHD2, ZNF37A, KDM5B, SNX19, WDR83OS, ZNF714, ENC1, ZNF90, VIM, LIN7B, PPP1R1C, ST3GAL3, MMS19, CYP26B1, STK24, PPP2R5E, RPL5, TIMP1, PPP1R14A, CFL1, ATCAY, UTY, MLEC, ZBTB10, NKAIN1, MTUS1, MAP4K4, STMN2, ZMAT1, SLC16A3, STARD3, RBM20, CNST, GNG4, PDE4B, RAB3IP, PBRM1, RPS28, PPP2R1A, CEP290, FHIP2B, NPPB, RSBN1L, BPHL, PKIB, ALG10B, MYO16, EIF3K, PAX5, HMG20B, TBCD, CNR1, RSF1, KIF2A, NKX6-2, PHLDA1, IER2, RHBDD3, ENOX2, SEC61B, CHL1, PSMD4, ATP5MC2, PPIG, RALYL, TET1, SLTM, CHFR, ATF5, BEX5, LONRF1, ENO2, NEFM, ELAVL2, TPM4, SPOCK1, CAMSAP2, GAL, WDR7, ZNF512B, C1QL1, YIF1A, SETDB1, B4GALT7, VPS13A, INSM1, STARD10, TMBIM6, MT-ND5, NCOA7, GCC2, CKB, MSN, SLCO1A2, PCP4, DLC1, ATRX, ATP11C, TRIP11, CCDC112, TMEM69, LUC7L3, RPL23A, LITAF, XRN2, IFT43, SV2C, ZBTB20, RHOU, SLC35E2B, BAZ2B, RUNX1T1, C19orf53, DCTN5, DDX56, NBPF1, PLPBP, PPP3CA, KIF5C, DUSP10, FABP5, UBE2H, ZNF300, YARS1, BMPR2, SCAPER, PLCB1, UNC5B, TWF2, INTS11, SRGAP1, ARID4B, KMT2C, METTL2B, GTPBP4, RAB3B, FBXO17, TCAF1, ARMCX6, KPNA6, ANKRD13A, CREB5, HOXB5, RPS19, EBF4, RPS4X, LRP12, GOLGA8B, RSRC2, CALM2, RPS5, MAGI1, ARL4C, G0S2, HES4, LARP6, SARS1, RPS2, ATP2B1, YTHDC2, NIN, PRPF38B, RYR3, SRP72, ERC2, CCDC60, SNCG, CCND2, ABI2, ZNF770, GARS1, ANKRD12, PBX1, MAP1B, ROMO1, C19orf12, MYO10, PLXDC2, SCG2, OXR1, FABP3, GAPDH, PRPF40A, XPR1, SAMD11, B3GAT1, SH3BGRL3, UCHL1, MPG, CHCHD2, SPTBN2, GNPTG, RPS18, RPL9, AMER2, CRIM1, PSENEN, NLGN4Y, SARS2, DCX, PAK1, GYPC, SRPK2, TNRC18, UBASH3B, POU2F2, IGFBPL1, SCN2A, NR6A1, EMC3, DCHS1, PNPLA4, HLA-C, ST18, RPS24, ZFAND2B, ANOS1, PIK3R3, PPFIA1, CPE, ID2, MT-ND3, CRIP2, CRABP1, NSRP1, DISP2, ZEB1, CBS, SSB, CHURC1, ATN1, PHOX2B, PLTP, AKAP12, SLC35D2, ZDHHC4, BMP7, ZKSCAN2, SQSTM1, IFT57, GRAMD1A, PSMG3, COX4I1, PHOX2A, DBH, SESN3, HSPA8, CLDN5, IGFBP5, STX16, VGF, MID1IP1, NHLH1, SNX18, KLHL28, TM9SF2, GOLGB1, TUT4, CDK5R1, MRPL28, ID4, PCDH17, TCEAL2, PLD3, ACYP1, RPL7A, NDUFA7, PKM, NCOR2, KDM5A, RAPGEF5, SLC3A2, MIX23, SYT11, TAF7, ZNF548, CSNK1D, ADGRG2, CNOT12, ONECUT1, B4GALT5, TPM3, ZBTB4, ALDOC, DDC, HIP1, LPCAT3, EIF1, CADPS, ADGRV1, CAMK2N1, GTPBP3, CLIC1, FAM184B, SECISBP2, LIN28B, PIGS, GPS1, PBX3, CDYL, ZNF775, OAT, LEPROT, H1-0, OCIAD2, PSAP, TXN2, ELAVL4, KIF1B, TUBB3, SOX4, ASAP1, ARSB, ITGB1BP1, CEBPZOS, NDUFS4, CYBA, DBP, S100PBP, HOXB9, TAF1D, IQCB1, SBNO1, QPRT, RACGAP1, PRELID1, PGK1, IRF2BPL, IRX2, NKX2-2, CCDC167, RUSC2, NDUFS5, CHCHD10, FSIP2, POLE4, PERP, ZNF462, ADAM12, ASNS, NNAT, GRIPAP1, PKN2, NIPSNAP2, ZNF821, MEX3A, P4HTM, FTH1, ZCCHC7, VPS25, DMTN, RPS26, NDUFA6, HMGN2, MTG1, GAK, SCAF11, DNAAF5, FGF18, BOD1L1, ALDOA, VWA1, GNAL, H3-3B, USP9Y, SCD, SLC35G2, ANKS1B, SOX2, TSTD1, NCALD, VEZF1, HEY1, MIIP, TTC38, MEGF8, BPTF, CHTF8, UBL3, ORAI2, ONECUT2, HRAS, TAGLN, POLR2G, PRTG, MYL6, TCTA, TM2D3, SCAP, FAU, TTC3, DDIT4, IRX5, TAGLN2, RPL36A, RPL18, HOXB2, ONECUT3, NMNAT2, ZSWIM6, TOP1, E2F3, UNC5A, ACTG1, GOLGA4, TTC14, RPS8, MSH3, DEMA1, GSKIP, ZNF124, ROBO3, ZNF516, IFI27L1, BDP1, MPDZ, SMDT1, TPI1, PTGR1, KCNJ12, NEGR1, PGAM1, DTD1, LIN28A, FAT3, ATP13A4, RPS4Y1, STC2, CAMKV, NREP, MED21, ERO1A, THSD7A, ARMC6, SLC2A4RG, SUPT16H, RPS27, ENO1, DHRS3, CSRNP3, LDLRAD4, PDHA1, FARS2, SEMA3C, ATG10, HOXA5, RPL39, PSME2, DSP, CHMP2A, ALDH3A2, SSBP4, KRT8, MED13L, ARHGEF10L, GET1, NPEPPS, ARIH1, RPS12, NT5C, ISG15, DGCR6L, CSNK1G3, TMEM256, HINT2, NES, ELOVL6
Column: NIHMS2069122-supplement-5.xlsx-TableS3C-Unnamed_8

Genes (1640): PSRC1, GCAT, C16orf46, PPM1H, ARID3B, HINT2, TAB1, UPF1, PDXP, C2CD3, BABAM1, ZBTB17, NLGN4X, PORCN, THSD1, PANK4, DTX3, TMEM198, LHPP, MESP1, SPECC1, DYSF, MYOM2, RNF167, NEGR1, AARS1, SLC6A1, TMEM53, METTL26, RABL6, SHROOM2, SEMA4D, MAGED4B, R3HDM4, PET100, SLC38A12, ATXN7L2, UBE2O, LRFN3, PMS2, ENO1, EXOC3, CDT1, LDLRAP1, MTCL2, ACLY, NKX2-8, DTNB, NT5M, AAMP, KIF1C, SDR39U1, USP54, KCTD8, RUNDC3A, SCG5, CELSR2, GPI, BCAS1, ZNF213, CENPM, GRHPR, ZNF34, FAHD2A, WDR25, TMEM39B, CLTA, DHCR24, TEDC1, PPP2R2C, S100A1, C19orf47, TRMT61A, C11orf98, RTN4IP1, SPATC1L, MAN2A2, PRELID3A, UROS, ATP5IF1, CACNA2D1, TTYH2, MPP2, ZNF565, KIAA1755, ISG20L2, REC8, BCAS3, FAIM2, TBC1D25, ATP10B, POLRMT, KCNS3, PDHA1, FNTB, ZBTB3, RPL26L1, UCN, PRR18, SH3TC2, SMARCB1, LURAP1, FN3K, ZFAND2B, CACNG5, ELMO1, CBFA2T2, TRAP1, H2BC5, CCDC77, TRAPPC9, BTBD3, SEMA4G, ACKR2, MAST2, TLNRD1, LCNL1, CD99L2, CC2D1B, DEFA1, ZFP64, UFSP1, NUDT14, KATNB1, GNAZ, DHX37, TNFRSF21, LRRC4B, FOXO3B, H2AC13, SAA1, DGKZ, SLC38A3, ENTREP3, RNASE2, NHP2, ASGR1, NOSIP, ZNF414, KCNH3, GADD45GIP1, GPR62, BRD8, AFDN, MVB12B, STIMATE, CKMT2, ATP1B1, CAMK2N1, LAMTOR1, ARL2, CPNE2, EHD1, LDB2, SLC39A7, ABL1, GGT7, ARHGEF16, PLD5, EML2, DGCR2, DDX56, SEMA7A, COMT, ME1, CLPB, RNASE3, SNRPC, NDUFA1, FGFBP3, RAB11FIP4, SPSB2, WBP1, CDCA3, CLDN11, MINDY1, SLC6A9, SCAF1, TRPT1, RIPPLY2, SLC25A29, USP11, NUMA1, NPRL2, ZNF74, TXNRD2, EXOSC5, PES1, ACAT2, THEM6, LGI3, SSH3, PDE9A, GRIP1, ABHD16A, HPN, TCF20, RDH11, FBXO44, RPH3AL, HIVEP3, KIF22, TOX3, ZNRF1, NGFR, NIPA1, NEURL4, COX6B1, WDR6, H4C9, CCNB1, HMGXB4, ATP6V1E1, SNAPC2, SOX8, ERLN, SDHAF1, CDK5, CD320, GPAA1, LZTS2, GET3, SLC25A11, PYM1, RAB4B, RHPN2, SLC25A10, LSM4, PPP1R37, KSR1, RNF220, PVR, BRF1, CYP2J2, STK35, PPAN, RIMS1, EMC10, B4GALNT4, SGSM3, TFEB, COG1, ATRN, ADAT1, SLC22A23, TMED1, USP5, ESS2, ATG16L1, STMN4, HAGH, CCNQ, GRB10, C1orf122, BEST1, DSCAML1, FDFT1, RASGRP2, TTLL11, UBE2T, SLC24A2, CA14, SUN2, ZFPL1, FLYWCH2, MRPS26, GUK1, SH2D6, ARHGEF2, SFTPC, RCAN1, TECPR2, CPA4, MYH14, SORCS2, ZNF488, DNAJC4, PSMC3, CENPW, HAGHL, ALKBH6, SLC27A4, AKAP3, MYO18A, CDK16, DLC1, H2BC9, RRP1, POP7, JUP, UBAP1L, BICRA, H2AX, TRAPPC2L, MAPK8IP1, FOXRED1, SHROOM1, CYTH2, ZFHX4, TSPAN5, CCM2, ELAVL3, MTA2, P4HTM, RAB1B, ZNF142, PPEF1, PSTK, GLI4, RAB33A, FEZ1, LDB3, CSNK1E, FIS1, ACAA1, PLPP7, EFS, TRAF4, DACT3, HGS, SARS2, CACNA1B, NDE1, PHACTR3, NECTIN1, B3GALT4, CINP, DCX, PEX16, ACSS2, RTL8C, NPC1, DNM2, GRID2IP, HEATR4, SF3B2, CYC1, H3C12, CCDC92, CMTM5, H2AC6, POMT2, CELSR3, MTCL1, AKAP8L, CBX6, SMUG1, HOXD4, NUDT16L1, MAPK8IP3, CNPY2, ADAP1, ACOT8, CYTH1, PSMC5, KCNIP1, PIEZO2, NACC1, PLD1, CAMTA2, FSCN1, PCDH1, POLR2A, CYP2E1, H2BC21, ARHGEF37, ZNF536, LENG9, DOCK9, USE1, RMND5B, PSMC4, FAM219A, GATB, CERCAM, NCBP2AS2, ADAMTS4, PTPRD, HSD11B1L, CTU2, SNU13, SEMA6A, GTPBP6, IKBKG, ZNF174, ANXA13, TBC1D12, UNC5C, MATCAP1, DPF2, S1PR5, HERC2, PXK, MAP1LC3A, TUBA1B, SEPTIN4, RTN4RL1, RFFL, KIF13B, DHX8, NKX2-2, NAXD, PUF60, THAP7, FIZ1, RUSC2, PIP4K2A, FRMD8, NOVA2, ZNF446, MICALL1, THNSL2, NKAPL, MIGA2, BAMBI, ADGRL1, MOCS1, GBA2, ARHGAP17, HARS1, DYNC1H1, MBLAC1, NRXN3, HAUS7, PDIA2, CSNK1G2, MAD1L1, KLHL3, EMILIN3, PRPSAP2, DMAC2, SHTN1, SEPTIN8, NCKIPSD, WNT7A, PAOX, MED19, WDR59, TNRC6C, SKOR1, PLPP2, SQLE, MT3, GTF3C1, NDUFB9, MAU2, SPRY4, MGAT3, CLCN6, REPS2, PBX4, PAQR6, NUDCD3, ENPP2, AKAP1, TUBG2, EVI5L, DOHH, PPP2R5B, NDUFAF3, NDUFS7, PTDSS2, MRPS34, RNF25, MPDU1, SLC25A23, ANKRD13B, ACTR1A, ARL17A, ZNF8, KHK, CCDC159, ZBTB49, ZNF467, SLC25A44, FAM171A1, PLVAP, FTSJ1, DPF1, PIAS4, BCKDHA, EIF4G3, ZC3H12B, RHOG, IL12A, IP6K1, COPG1, FLT3, EHD4, KLK6, RBP7, PJA1, FRS3, STK39, RILPL1, SYMPK, MSTO1, KLHL26, NUDT8, SLC2A11, FASTKD4, MRPS11, EBNA1BP2, TRAPPC10, SLC6A6, ELP5, ATP5F1D, LYPD5, SEZ6L2, RRP12, RXRB, RASSF2, ADSS1, FAM50B, FAM124A, NDUFV1, TBCC, LGI4, TMEM120B, ANGPTL6, COQ9, BRD9, ST18, BACE2, RANGAP1, FAM234B, FAAH, MFSD6, ZNF512B, SCAMP4, NISCH, NSUN4, IQCJ-SCHIP1, NDUFS2, UQCR11, SAFB, MACO1, BLOC1S1, SLX1B, CLMN, DPYSL5, CGN, KCNIP2, HIRIP3, USP31, PHAF1, CAPN3, MRPL28, SPRYD3, PTPRF, DCTN1, PACC1, CCAR2, GPANK1, CYP2C8, DCXR, PRPSAP1, CANT1, TUBG1, C11orf24, PFDN1, CHMP2A, TAL1, NPLOC4, COL16A1, CASP9, CDCA8, SF3B5, DIPK1B, ANKRD34A, MAG, SLC31A2, AAR2, KCTD2, HCN2, PRIMA1, FXYD6, R3HCC1, CHD8, UTP14C, COA4, CCDC184, HIP1R, SRCIN1, PCSK6, MIEN1, GP1BB, APBB2, TMEM205, STING1, KANK3, MON1A, NINJ2, TP53INP2, TEF, H2AC19, FGFR2, FAM222A, ATP5MC1, NELFCD, FDPS, INTS1, KANK4, PLEKHG3, SLC45A3, BRSK2, SULT1A3, HMMR, LDOC1, SLC2A6, ZNF324, GPR37, DHPS, FAAP20, BOK, ATOSB, PRRT1, MGAT5, H2AC12, JOSD2, AFMID, SHROOM4, BSDC1, ACP3, LSS, MAST3, DUSP7, CAPN13, MAP7D1, ADCK1, MPP3, ADCY6, BMERB1, TMEM121, SBF1, NDUFB7, LDLR, NUP93, GOLGA8M, MTOR, HCFC1R1, THAP10, RNF113A, RNASE1, MLF2, NDUFA10, JPT2, RAB40C, TCEAL5, LETM1, ERC2, RBCK1, CDKN1C, RHCG, MYPOP, H3C3, NCDN, H1-4, KIRREL3, CBR1, CDH24, H2AC7, ZNF775, TMEM125, PRSS27, PABPC1L2A, HOXC5, NSDHL, SYNGR1, MARK2, SIDT2, KAZN, SHANK3, H2BC7, TYSND1, DUSP22, PICK1, TAFA4, PLIN3, FAM53A, ROGDI, NLGN3, ZNF133, LMTK1, DSTYK, BICD2, ARFGAP1, NOMO1, GRIPAP1, LGR5, TLN2, MDGA1, PNPLA3, YIF1B, TUBA1A, GDPD5, CDC42EP2, CLDN9, ECH1, CACNG7, PIGS, HYI, TLE5, FCHO1, OTUB1, TSEN54, RASGRF1, H2BC6, ZNF792, ATP5ME, ZNF576, MGRN1, PACSIN3, SCART1, KXD1, DMBT1, PPIF, TIMELESS, CHST8, HID1, SASH1, TFR2, ARL8A, PPM1F, ZC4H2, ARFGEF3, REEP6, BDH1, IPPK, HMOX2, ABCB6, MRPL54, ACACA, H2AC11, TMPRSS5, SNURF, HDHD5, DIRAS2, TF, UFD1, SREBF2, UBIAD1, NAT14, MRPS12, CATSPERG, RNH1, MTG2, CCDC86, MRPL27, HYDIN, SLC22A17, PPP1R14A, FLAD1, NCAPD2, DIP2B, ELOVL1, UCK1, TMEM139, NTN5, NAA60, MRPS5, CPT1C, EOLA1, STOML1, PLCL1, PTCH1, AFG2B, NRXN2, EPOP, MEPCE, NADSYN1, AK5, URGCP, ATP11A, UQCRC1, DDX49, RGS3, RBM42, CTDP1, ARMC5, KLC1, H3C10, MMAB, RNF208, THOC5, TAOK2, BLOC1S3, YBEY, ZNF365, SLX4, GPIHBP1, ZNF592, SGTA, CERS4, TMEM184B, RHBDL1, SCYL1, TMEM63A, GPR173, ZNF521, A1BG, BCAR1, ST3GAL4, ABCC8, AGPAT1, PPFIA4, PSMG3, PIANP, ANKH, VLDLR, CADM4, RNF207, MYCN, ZNHIT1, FOXP4, KLHL35, MYBPHL, TMEM143, PLEKHH1, EMG1, PPFIA3, CES4A, NOC2L, MYRF, PCYT2, SLITRK2, E2F1, SMURF1, SLC48A1, ZCCHC24, UNC5CL, RAPGEF3, ARHGDIG, ATG4B, ANKRD65, FAM178B, SH3RF1, HECW2, LIPE, C10orf90, HOMER1, LSM7, DEPDC5, SCGB2B2, SPAG5, WIZ, WASF1, ENDOG, PELP1, PFDN2, COPS7B, MRPS7, TMEM25, TSLIG3C, CLEC11A, MECR, RAP1GDS1, GIT1, LASP1NB, SLC39A13, RASGRF2, TBC1D17, PHF5A, H2BC3, SH2B1, NFKBIL1, RNF112, SRA1, DPYSL4, ABHD12, PLCH2, NAPA, IL21R, UBE4B, CDCA5, SUV39H1, FAM131B, HTRA1, ABCF3, MTUS1, TARBP2, ZNF574, ANKRD16, ENDOV, BSG, PFKFB4, FGFRL1, VAT1L, TM7SF2, RNF144A, TMSB4X, USH1C, HMBS, MAPK3, ABTB2, RANBP1, TRAFD1, COX6A1, CABYR, EVL, BOLA2B, FAM120B, CNGA4, THSD7B, OTUD7A, TBCB, IP6K2, C6orf136, NUBP2, DNAJC12, DPH2, RASL11A, ZMIZ2, ADARB2, CDKN2D, SMPD4, BACE1, SNX15, PODXL2, RGS9BP, NUTM2D, ANKRD39, UBALD1, FXYD7, CACNB1, TJAP1, POU3F3, JPH1, VMA12, DPP3, HHATL, NOL4L, SYNJ2, BFSP1, MARCKSL1, PEG10, DYNC1I1, RBM19, QSOX2, EPHA10, MECP2, PMF1, ABCB8, EGLN2, DOC2B, MBLAC2, FIBP, HCST, S100A13, ZFYVE19, TMEFF2, MYO1D, ADGRB3, NELFE, SENP3, ZSCAN25, GCDH, RPS6KB2, CCDC183, TSPAN15, CARD14, PREX1, LDHD, PTPDC1, CEND1, MCRIP1, PLA2G6, GOSR2, NSUN5, DENND4B, C1orf35, C11orf68, FTCD, HENMT1, SLC26A9, ZDHHC11B, WDR18, B3GAT3, NIPSNAP1, PTRH2, KLHL32, NENF, GRM3, DDX41, TSPYL5, GET4, RPP25, PAQR4, SEC14L5, PRMT1, SNRNP40, SGSM1, RPS6KL1, NUDT22, SPHK2, GARNL3, POU2AF1, SEPTIN5, FLNB, PPP1R16B, INO80B, TRIM41, HOXD3, ZNF727, TMED3, CDK18, ULK2, COPS7A, B3GALT6, PCIF1, TAPBPL, TYRO3, QSOX1, LARP6, MIIP, IRF2BP1, AGPAT4, NR2C2AP, FAM234A, NACAD, MICAL3, MDN1, QTRT1, DTD1, GPR84, LIG1, NDUFS8, EGR3, ADCY5, TDRKH, C20orf204, PRDM8, DGAT2, TOMM40L, NCLN, PPP5C, PARVB, NAT9, YJU2B, EFR3B, TMEM151A, IGSF21, WHRN, ELAPOR2, AACS, ARSI, PSMB7, DCAF4, ASB1, TMEM141, TRIM62, FAAH2, CLEC17A, COL11A2, TMCC2, MRPL43, LMF1, PIGT, TBC1D10B, METTL25B, CTPS1, KHDRBS2, SSNA1, KIFC3, SH3GL3, DUSP26, PDZD7, CFAP20, CIAO3, MED24, PCP4, MIF, VPS4A, TOM1L2, SNAP47, GRHL1, TMEM98, SH3KBP1, AURKA, PCBP3, RAC3, NDUFA11, ZSCAN18, ENO2, TMEM121B, NMRAL1, DHX30, ARL6IP4, TUBB2B, SH3BP4, MRPS18B, USP20, ABHD14A, VXN, PIK3C2B, AKT1S1, CEP85, CNTNAP4, GIPR, PHB1, CLTB, PCCB, RHOT2, ADAMTS2, PLD6, ASPHD1, MLXIPL, B4GALNT3, MMP15, RASD2, KLF13, STMN1, STX4, DNHD1, MKRN3, TIMM13, POMK, HOXD1, SAC3D1, AIF1L, RAPGEF4, TMEM203, TIMM50, SH3PXD2A, DBNDD2, NKX6-2, SHISA4, SLC35A2, DOLPP1, S100A9, SPNS3, CAMSAP1, ZNF787, ANKRD23, ENPP6, KCNJ2, CPEB1, ACOT7, LRP2, SLC12A9, RHBDL2, DECR2, ETFB, UBE2S, MBP, ERCC3, GIPC1, ARHGAP33, RP9, B4GALT2, CPS1, SOX12, RIMBP2, CBX4, PTPRU, CCDC85B, PLCG1, POLR3K, TRIM35, RNFT2, MRPL12, WDR13, HS3ST5, RAPGEF5, HCFC1, UBL7, HDAC5, ADPRHL1, DOCK3, MYH7B, ZNF77, NTNG2, PDE1C, ACTR3B, ABHD17A, NINL, NDUFB8, HSPBP1, MINAR1, PWWP2A, H2BC14, NDRG1, XPC, KLC4, DLL1, LTO1, NKD1, H3C15, UBE2M, S100A8, FBXL8, TRPM6, PHLPP1, GTF2IRD2B, CBX8, RALGPS1, SV2A, PCBP4, EIF2B3, EEIG1, ZSCAN32, DHRS13, MRM1, GPC2, BUD13, CCDC167, RNF126, ARMC6, CLSTN1, FGF22, CRTC3, RFXANK, H2BC15, PKD1L2, TESK2, OR3A2, CNP, CYB5R2, TK1, FARSA, BICDL1, EXTL3, PHLDA3, EDC4, ZNF48, FDX2, IPO13, LRRC20, DNMT1, LRRC24, ATG4D, MADD, RABEP2, VAMP2, SYP, DHCR7, TPRN, BEX2, PLEKHM3, THOP1, GNA11, AFF3, EFHD1, MPPED2, HDAC6, LINGO1, H2AC15, PTGES2, STRN4, MPI, FSD1, SOBP, POLR2E, TLE2, NICOL1, KCNG4, MAP3K11, SLC16A8, SLC45A1, OSBPL5, GNA14, ZBTB7B, PITRM1, AVPI1, TLL2, DLG4, ZFR2, C16orf95, SMARCA4, ABCB9, GAS7, CDR2L, MSRB1, PSMB5, PRDM2, DNAH17, H2AJ, CAND2, RUVBL2, MARS2, FAXDC2, SLC8A2, PRR7, TGFB3, APBA2, GAL3ST1, PIN1, SLITRK1, ZSWIM5, H2AC16, SPATA13, ZNF580, MADCAM1, RNF10, ELOVL6, CLN8, INSR, PSMD3, ATP2C2, PEA15, PPP2R1A, POLR2F, H2AC8, ZNF821, CTNNBIP1, PGP, TPGS1, DEF8, DNAJA3, C1QL2, MAP6D1, CHD1L, MAGI1, MUL1, PEDS1, TP53TG5, GNG7, HAPLN2, GJC2, ILF3, MYH3, FA2H, BIN1, FBRS, ZNRD2, TTLL5, PEX5L, SPAG7, PAM16, CHST12, MTERF4, RAD54L, AMOTL2, DIS3L2, ADAT3, C2CD4C, SLC35H1, PISD, SRM, C2CD4D, PSMG4, BYSL, BAG1, IGSF8, CHRNA4, MRPL24, CNTN2, RAB40B, NOB1, NIPAL4, DLG2, SLC5A11, STXBP6, COX19, ATAT1, PTMA, MTCH1, MVD, EDIL3, KIF5C, EML1, CTIF, THTPA, H2BC18, SAMD4B, ERAL1, PTPRS, MFGE8, RAD9A, CDC20, MAGEC3, SMG5, ADAMTSL2, UCK2, NCAM1, DCUN1D2, URM1, SLC35B2, ECSIT, MEIS1, ELP6, LSMEM2, FKBP2, SURF2, UNC5B, EPN2, HIP1, PPME1, H3C14, MISP3, ASPDH, HSPA2, CLUH, GRID1, MAP7, SLC25A39, NT5C, PDGFA, LGALS3BP, ASIC3, POMGNT1, RGS8, FZD9, ZBTB22, ZCCHC17, ACTN4, APLP1, PDE11A, TCEAL3, PIP4K2B, NAA80, TXNL4A, KIF1A, FAM13C, RASL10A, FKBP8, C2CD2L, KCNK12, CLCN4, HACL2, SSBP3, USP10, MAGED4, RPS6KA2, GPR158, STUB1, SYNDIG1, RNPS1, ABCA2, FEM1A, TECR, ATG13, PRKCZ, DNAJC6, XXYLT1, AZGP1, IZUMO4, MOG, VRK3, RTN4R, PIGO, GAS2, MT-ND2, XKR6, HES6, SIK3, H2BC11, ERBB3, SRPK3, MFN2, KIF5A, CYP51A1, FASN, HECTD4, TMEM145, APBB1, SIRT2, DDRGK1, H2BC26, WDR74, RTKN, SEMA3B, TMC6, SDK2, PREB, MAML3, TPI1, AGAP1, PEMT, STK32C, AMPD2, ANK3, PCYT1B, CDH8, PRUNE2, DHRS11, OVCA2, ASL, ATXN7L3, SELENOW, AP2A1, FAM3A, MPPED1, CNKSR1, IGDCC3, SHISA7, H3C13, EHMT1, MATN3, TMEM63B, NDST1, GTF3C5, MEX3D, MAP2K7, AP3S2, OVGP1, SYCE1, ATG9A, ANKRD18A, SOWAHA, TRIM3, CNNM2, SMIM5, CCSER1, SCAMP3, GALNT6, YDJC, NAP1L4, CARMIL3, IDH3G, MAP2K1, ANKS1B, AOC2, CLMP, TUBB4A, PCSK1N, UBA1, LZTS3, GJB1, SLC6A8, GSTM4, JAKMIP3, P2RY11, ARHGAP23, UCHL1, SMIM45, C6orf47, SPPL2B, SOX10, GARIN5A, PRPF40B, ISOC2, PPP1R3F, NECAB3, DPP6, SPATA25, PGRMC1, C19orf81, ZFYVE27, WDR20, RNF26, ANKRD27, SH3GLB2, TRMT1, LIN7B, TBL3, EPHB3, ATP6V0A1, DNAH14, RTL8A, KIF1B, PTPRK, CHST2, NHLH2, FXR2, SCHIP1, MEGF6, PLLP, REX1BD, ARHGAP22, MACROD2, MLST8, SOX13, PRKRIP1, CA11, TCFL5, AURKAIP1, MRPL55, H2BC17, SALL1, TEDC2, SNRPN, DNAJC5, ZFP69, PNKD, PIH1D1, SPATA2, ZNF324B, GPR137, LYRM4, COX5B, KEAP1, MVK, H2BC4, TALDO1, EPHB2, TMEM278, RASGEF1C, CDC42EP1, PCLO, ADRM1, FBXO21, ATP6V1G2, TPPP, ZNF672, B3GAT1, MCRS1, AP1M1, RXRG, SNAPC5, NPAP1, CNTNAP2, SMG9, AGAP3, ZNF687, HRAS, MICOS13, IGFL2, SIPA1L3, COX8A, CORO2B, CCDC106, SDHA, RALY, RAB11B, PARP1, FLYWCH1, SPACA6, SCFD2, LIPC, ADCY1, PRADC1, RNF157, SEMA4C, GPR61, ADORA1, PACS2, ANKS6, FAM174B, BRME1, NPTXR, EOLA2, TMEM160, POLR2I, INF2, ANAPC2, MAD2L2, STOX2, TTBK1, TIMM22
Column: NIHMS2069122-supplement-5.xlsx-TableS3D-Unnamed_14

Paper: PMC12011103 (part 1 of 6)
